Paper: PMC3692545
Source: Rummagene, which extracts columns of genes from supplementary tables. Genes are given as human symbols even where the study used another organism, and not in the table's order.

Column: pone.0066911.s002.xls-Table_A-Human_Ensembl_Gene_ID
Caption: expression in the kidney were considered to be potential human kidney proteins in urine (**Table S2**)  The total human kidney origin proteins in urine.(XLS)  Click here for additional data file
Genes (987): NAXD, PSMB1, ARL2, GNS, STAM, ARF3, CAPZB, RAB5C, COPG1, STAT1, AASDHPPT, PCNA, PSMD1, ST13, RAB21, HAGH, PSMA1, KHK, ABCG2, STX7, ADRM1, RAD23B, CUL1, PREP, NQO1, SEC24A, CA4, ATG4B, PMM2, EHD1, ACLY, HSPA2, SULT2B1, RPL5, PPCDC, NME2, ALAD, MIF, FADD, ROGDI, GC, CAPN2, SERPINI2, DDX25, ECPAS, PLAA, LRP2, PABPC4, GNPNAT1, NCKAP1, AKR1C3, COPS5, PTGR2, NUDT1, GM2A, NANP, LYPLA1, ARPC3, ARPC2, PLPBP, MAP2K2, CAB39L, FGB, PPIC, MACROD1, PGPEP1, CCT7, PAFAH1B1, MAPK14, SYNE1, CFB, MYG1, CORO1B, APOE, UBXN1, DPH5, MGAM, SLC34A1, ITIH4, DOHH, XPNPEP1, GNMT, APOA4, AADAT, ADPRS, BPNT1, SLC22A2, CARHSP1, ATXN10, BHMT, MUC1, COPS6, RAD50, FNTA, ATIC, SOD1, EIF3M, SPR, PGK1, ABHD14B, AP2B1, SAR1A, KRT2, DDT, GYG1, EGF, RPS13, HDDC2, RIDA, RPS20, CTSA, CCS, NUBP2, ATP12A, MYL12B, USP7, CAT, MTHFD1, TF, RPS6, GNAI1, DUSP3, EIF2S3, CBR1, ADSS2, AKR7A2, TNPO3, CFL2, WDR77, RAC1, FAM151A, PIP4K2C, AS3MT, EML2, IST1, GSPT2, COPA, PTER, COPZ1, TBCD, GET3, UBE2N, NADSYN1, RAB7A, SLC23A1, FGA, CDH1, MERTK, TRNT1, RO60, FHIT, MSRA, IDE, GMFB, PTS, KYNU, FRYL, CTSB, RACK1, IDI1, BLVRB, DHFR, NME1-NME2, CIAPIN1, PGGHG, VPS28, ALDOA, ANXA5, BKGD, RPS18, GGCT, NAP1L4, COASY, GNAI2, HNRNPF, RPL13, RRAS2, CALB1, NSFL1C, PNP, RAB2A, APRT, ATRN, RAB14, RPL19, AMBP, CAPZA1, SUMO3, XDH, ADSL, PSMC2, CAPG, CRYZ, NIT1, ITPA, AHCYL1, GPI, EEF2, DCPH1, EEF1E1, CHP1, PRKAR2B, SAR1B, COPE, FARSB, NECAP2, PSMD4, TUBA1C, DIS3L2, AIMP1, G3BP2, ANXA13, CHMP5, NAT1, RBP4, PRMT5, PDCD10, PPM1A, NQO2, UBE3C, KIF5B, ACO1, HARS1, RPL3, RDX, ANKFY1, CIAO2A, LCMT1, SORD, BROX, MARS1, PLBD2, PRDX2, PRKACB, ADK, BLVRA, FRRS1, ACMSD, CTH, PRKAR2A, DSTN, UMOD, FBP1, XPOT, VAT1, ITIH3, DAO, FLNB, MGLL, EIF5B, USP15, UAP1, RPL30, ELMO3, DNM1L, SDSL, STAT4, ATP6V1B2, SLC5A9, GGPS1, TUBB3, RAB6A, ARHGAP18, VPS35, SEC24C, DDAH1, ALDH7A1, SERPINC1, ADI1, PDXP, NT5C3B, PLLP, PABPC1, RPS25, FKBP4, APPL1, CRYAB, MPST, PSMC6, SHMT1, PPP1R7, CAP1, SLC12A1, PITHD1, AKR1C4, SLCO4C1, SLC5A2, COPB1, METAP2, CSAD, RGN, PPP1CB, BOLA2, TTC27, NSF, SLC22A13, CIAO1, FAHD1, PPP2R5D, EIF3E, NAT2, UROD, CLTC, FTCD, GSTT2B, FH, DDX1, LACTB2, PSMD2, IPO5, ACY1, MYO6, GSTA1, DBNL, CUL5, MTR, ARF6, LARS1, COMT, ACOT1, COPS4, CYB5R2, KRT19, ACCS, FAHD2A, MGA, GNB4, RPL18, BZW1, PPA1, VIL1, CPQ, TCAF2, PSAT1, COPS2, UBL4A, ARPC5, TLN1, TALDO1, GRN, SCLT1, DDX39B, IMPA1, RPL23A, CHORDC1, AARS1, TUBB2A, CDC37, NARS1, PAK2, AGT, WDR91, GNA13, EIF3I, GFUS, PPCS, RBBP9, KRT8, PFKM, SCRN3, ETF1, RAB1A, SKP1, CSRP2, PFAS, GARS1, GPD1L, AP3B1, GSTP1, PRDX6, ITGB1, NUDT12, GSR, DYNC1H1, CMBL, AHSG, THTPA, SULT1B1, PGM1, MAT2A, SLC5A1, COPS7A, YWHAH, CAPN1, VCL, VPS36, VARS1, PSMD8, NAGK, EIF2B1, DPP7, WDR1, PROM1, UTRN, GAMT, RHOA, ZNF292, HSP90AB1, EIF4E, PSMB4, MINDY3, PRMT1, AFM, CDH16, YWHAE, GNA11, SUGT1, PSMC3, MYO1C, NBEA, ERP44, CZIB, NAGA, XPO1, RENBP, SERPINB12, ABCE1, EIF4G1, CNDP2, HMBS, OSGEP, GSTA3, PKM, PFKP, RPS6KA3, UBQLN2, HSPBP1, KYAT1, PCMT1, CNN3, PGM3, DNAJA4, MTHFS, KIFBP, SLC5A6, GOLPH3, CEMIP2, VWA5A, GCN1, IQGAP1, PSMC4, CUL2, SOD3, DCUN1D1, CUL3, GNPDA2, AP2A2, RBM12, PSMC1, DDB1, BLMH, RPS4X, FARSA, CAB39, PHPT1, CCT4, LANCL1, CCT5, CHUK, GNB1, DPP3, GPD1, EXOC4, CHAC2, BST1, NPC2, GLRX3, CROT, SHPK, YWHAQ, MDH1, AKR1A1, MAP2K1, AKR1C1, FAHD2B, KARS1, RAP1A, NMT1, NHLRC2, TPK1, PCM1, NANS, LRP1, RBBP7, RPL9, SCRN2, PAFAH2, EEF1B2, CTBP1, TKFC, VPS35L, NMRAL1, GALT, PPID, ALDOB, FCSK, HPD, GSTO1, CNDP1, SEC31A, TUBA4A, SLC47A1, NAPSA, UBE2L3, DPYS, SERPINA1, RABGGTB, GMPPA, ALDH8A1, LHPP, THADA, MYH9, PVALB, FDPS, PSMA7, ASL, PRDX5, FETUB, DNAJA1, GALM, SNX5, CLUH, PPP2R1B, PSMA3, ATP6V1D, UBA1, ABCC4, TPP2, SEC24B, PRPSAP2, LUM, SLC22A12, NLN, ALPL, CCT3, RABEPK, PPP2CA, DPP8, GSTT2, AP1G1, RSU1, MEMO1, PPP5C, SLK, SULT1C2, PHYHD1, HDAC6, CPNE3, PEPD, EIF3K, SDS, PFDN5, GLO1, ENO1, TUBB6, LXN, OLA1, CST3, SARS1, ATP6V1B1, MON2, UGP2, ENPP3, MAN2C1, PAICS, PSMG3, UAP1L1, TUBB, ALDH9A1, PODXL, RPS6KA2, GSTM3, ATP1B1, EZR, PSMB6, HAAO, ASPDH, TPM4, PARVA, MDP1, EEFSEC, HNMT, HPGD, APCS, AKAP9, HYI, RPS3A, DDAH2, USP14, ARL3, HPX, GRHPR, PDZK1, TTC38, CFL1, GSDME, ROCK1, YWHAG, METTL27, ALDH1A1, TARS1, DNPEP, PFN1, FUOM, PKLR, TNPO2, CORO7, SEPTIN7, XPNPEP2, SPTBN4, METAP1, RPS11, USO1, SERPINB8, CLIC4, CDK6, ANP32A, FTL, IMPA2, PPP4C, SLC3A1, TPT1, TPI1, PAFAH1B3, C9, PEBP1, MTPN, LRRC19, HINT1, PHF3, NCSTN, GALK1, DTD2, TGM2, XYLB, GMPPB, ARSA, PLXDC2, PSMB7, TXN, PTGR1, IDNK, RAB11A, HRAS, NME3, RTCB, PSMB2, GUK1, EPRS1, PRKCD, CALM1, UBE2K, PDCD6IP, THNSL2, APIP, TWF1, CLIC1, HSPA1A, TXNDC17, NIF3L1, CACYBP, STOM, SCIN, PFKL, GDI1, DMXL2, SERPINF2, NAPRT, PCBD1, NME1, CP, ANXA11, CUL4B, YKT6, ACOT2, AIMP2, ATP6V0A1, NAPA, SBDS, EEA1, UROS, GDI2, UBE2H, SEMA4B, TNPO1, ACTN4, PITPNB, GLOD5, NUDT5, AHNAK, ADPRH, PTGES3, YARS1, ATP11A, NAA25, GNB2, ARPC1B, PSMA5, GMDS, YWHAB, WASHC5, RRM2B, IDH2, DAB2, KRT40, ARFGEF1, CRP, ANPEP, TKT, PPP6R3, STARD5, TXNL1, ITIH2, NAE1, HSPA8, UBR4, SERPINA3, STARD10, NUDT2, PPAT, ATP6V1G1, HINT3, STRAP, AMY1A, HADH, HYKK, RAB5B, CA2, PCTP, RNPEP, RPSA, EIF4A2, DNAJC13, NAP1L1, RPL23, MAPK1, ARCN1, RPS8, AGL, CIAO3, LRRC40, DMXL1, LRBA, ACP1, NT5C2, CRPPA, EIF5, MSN, PCBP1, DGLUCY, ANXA2, HSPA4, RABGGTA, UBE2D2, RPL10, BCL2A1, TIPRL, FKBP1A, SAT2, PCK1, SLC1A1, C11orf68, EIF3A, RABEP1, UCHL1, ARHGAP26, QARS1, PTGES3L-AARSD1, KPNB1, RPL15, ALB, LTA4H, RPS6KA6, UBE2D3, ACY3, EIF3B, AQP1, GSTM2, GGH, SELENBP1, BHMT2, NPEPPS, USP5, PSMD7, UCHL3, RIGI, IPO7, CDHR5, PPIA, TXNRD1, UBA3, GPT, METTL26, ASRGL1, HAO2, FHL1, FABP3, CHKB, ADH1A, STXBP2, SKIC8, NAV2, RAB18, ATP6V1C1, THOP1, ESD, PDXK, RPS21, PAFAH1B2, SNX2, AGA, PSMD3, EIF3H, PSMA4, ATP6V0D1, RPS14, UBE2Z, MYH10, GAPDH, UBE2G1, PPM1B, ATP6V1E1, GRB2, NHERF1, BDH2, ATP6V0A4, WDR13, NUTF2, EIF4H, P4HB, PSMD13, IFT25, ACTR1A, SERPINB6, MPI, MAPK3, SCPEP1, MME, PITPNA, HSPA1B, PSMC5, LDHC, CDC42, CLTRN, SLC5A11, NCKAP1L, ASPA, TBC1D13, ARRB1, ATP6V1F, TFRC, PTPA, TRAPPC3, RAB5A, KIF1B, PIGR, ACE, CASP6, SH3BGRL3, RHOG, PHYKPL, GSTM4, EIF2S1, MEP1A, ANXA6, SEC23B, PLS3, UFC1, OTUB1, PFDN2, AP1M1, PPP6C, PSME1, EIF4G3, SLC2A5, CUTA, GCHFR, MAPRE1, COPS3, GCLC, SPTAN1, DPH6, PURB, NIT2, ATP6V1A, SRR, GCLM, DNPH1, LDHB, LGALSL, FBXO6, TTR, ATP5F1B, MVP, CDO1, VCP, PPP1CC, ARHGDIA, DPP4, CYCS, GDA, B2M, SLC6A18, SERPINF1, OSTF1, SETD3, HNRNPA2B1, EEF1D, CTSD, DNAJC21, ACTR2, LYPLAL1, PSMD12, RNF181, CCT8, CRYL1, TBCA, PSMA6, ANXA4, NDRG1, YWHAZ, PBLD, EIF3C, DARS1, HNRNPK, ACTBL2, PPME1, TBCB, PSMD14, HPRT1, CPPED1, UGDH, FGG, GART, PPP1CA, CASP7, AAMP, NUDC, TCP1, RBKS, MAT2B, RPS27A, UBA5, PIR, BOLA2B, PA2G4, AKR1E2, PFDN1, ASS1, HSPA5, EPS8L2, AKR1B1, ENOPH1, PSMB5, PSMD6, PSMD11, RALB, IPO4, SDC4, SNX1, PSAP, RAB23, EIF3F, CYRIB, NUDT14, BAX, OGT, PSMD5, APEH, AMDHD2, MYO1G, TPX2, UBE2M, IDH1, CENPF, PARK7, NAA15, PPP2R1A, NAMPT, SLC5A10, PRDX1, SRM, LDHA, F2, EIF2A, HNRNPH1, CAPNS1

Column: pone.0066911.s002.xls-Table_B-Human_Ensembl_Gene_ID
Caption: expression in the kidney were considered to be potential human kidney proteins in urine (**Table S2**)  The total human kidney origin proteins in urine.(XLS)  Click here for additional data file
Genes (55): RABEPK, GCLM, UBE2H, DPH5, SETD3, THNSL2, PCNA, GLOD5, CHAC2, SCLT1, GSPT2, AKR1E2, SUMO3, PPCDC, C11orf68, METTL27, PGGHG, UROS, FAHD2B, MGA, NAA25, CRPPA, METTL26, PGPEP1, SCRN3, DPP8, PSMG3, CIAO3, HSPBP1, STARD5, APIP, COPZ1, TTC27, PPP6R3, ACCS, DNAJC21, THADA, DTD2, GSTT2, SEC24A, FUOM, SLC5A11, DIS3L2, SERPINI2, PPP6C, RBBP7, HYKK, NMRAL1, BCL2A1, PHYKPL, DPH6, CENPF, RNF181, PRMT1, RRM2B

Column: pone.0066911.s002.xls-Table_C-Human_Ensembl_Gene_ID
Caption: expression in the kidney were considered to be potential human kidney proteins in urine (**Table S2**)  The total human kidney origin proteins in urine.(XLS)  Click here for additional data file
Genes (240): PLPBP, QARS1, PSMA1, BPNT1, SLCO4C1, GNB4, TWF1, SH3BGRL3, XPNPEP1, SLC22A12, UBE2M, UBE2Z, PSMD7, LHPP, UCHL3, NAXD, SAT2, WDR91, NUBP2, RPS6, TXNDC17, GNS, CTSB, ATP6V1D, EIF4H, LXN, COPE, LRRC19, RAB6A, IDNK, GSTT2B, TNPO3, MUC1, PSMC6, PCM1, TUBB, UAP1L1, CARHSP1, SOD1, DCPH1, RAB14, MDH1, PIP4K2C, UBE3C, NIT2, PAFAH1B3, PRKAR2B, USO1, NADSYN1, NUTF2, ERP44, SERPINF2, DOHH, ASPDH, ATXN10, PPP4C, SEC31A, MON2, TTC38, PFDN5, GALT, NT5C3B, ARF6, ATG4B, RRAS2, NECAP2, SLC22A13, VPS36, ALDH8A1, HYI, AASDHPPT, BROX, DCUN1D1, CZIB, RPSA, DNM1L, PDCD10, KIFBP, KRT40, ENPP3, PSMA6, YWHAQ, ASRGL1, SLC47A1, ARHGAP18, GAMT, HDDC2, RPL23A, MTR, RALB, TKFC, PRPSAP2, ANXA4, TIPRL, YKT6, PURB, PLBD2, YWHAH, MAP2K1, PTGR2, CYB5R2, GET3, SKIC8, SLC5A9, SDSL, GARS1, TBCD, GNPDA2, ABHD14B, COPS3, HPRT1, PCTP, BZW1, MIF, RPS25, GCHFR, CPPED1, BKGD, CDK6, GMPPB, PHPT1, PHYHD1, CLTRN, CMBL, HINT3, ADI1, HNMT, GFUS, YWHAB, CLIC4, COPS6, RHOA, COPS4, PA2G4, FRRS1, PPP1R7, EIF2A, LYPLAL1, PPCS, EIF3K, CYCS, PSME1, XYLB, ADPRS, UBE2D3, PVALB, ARPC5, CIAO1, BHMT2, KARS1, AP2B1, BOLA2B, CUTA, DUSP3, PLLP, PTGES3L-AARSD1, NAPRT, FDPS, RAP1A, FAHD1, PCBD1, AMY1A, IPO7, IFT25, GMPPA, ACOT1, ALAD, RTCB, SLC22A2, PPA1, CTSA, ELMO3, DARS1, MAT2B, EPS8L2, CDC42, PBLD, NUDC, RPL30, ST13, FRYL, GNB1, RPS13, ACTBL2, PDZK1, CHORDC1, SLC5A10, LGALSL, RAC1, EIF3M, FTL, DNPH1, CEMIP2, RPS11, TBCA, XPOT, GSTA1, FHIT, FAHD2A, RIDA, PRKACB, MDP1, BOLA2, ARHGDIA, GSTM2, RAB7A, RDX, ARPC3, THTPA, STAM, RPL18, NAP1L1, RPL3, RIGI, UBA5, VPS35L, ENOPH1, MYO1G, ATP1B1, MTPN, PSMD8, NHLRC2, EIF3I, ACY3, XPO1, GDA, BDH2, PPP1CC, TRAPPC3, LACTB2, TCAF2, UBE2N, PITHD1, WDR77, PSMD13, GCN1, AMDHD2, SCPEP1, ROGDI, BLVRB

Column: pone.0066911.s002.xls-Table_D-Human_Ensembl_Gene_ID
Caption: expression in the kidney were considered to be potential human kidney proteins in urine (**Table S2**)  The total human kidney origin proteins in urine.(XLS)  Click here for additional data file
Genes (612): SLC12A1, CA4, SERPINC1, COPA, NMT1, GOLPH3, SNX1, PGM3, TBC1D13, HSPA4, ACTR2, KIF5B, NUDT1, GAPDH, LARS1, ECPAS, EIF2S1, CAT, AARS1, PCBP1, RAB2A, PRKAR2A, ARRB1, GLRX3, SNX5, CALM1, CUL5, MGLL, ADSL, VCL, YWHAG, FKBP1A, SERPINB6, EIF4E, EIF3C, DPP3, LDHA, GMDS, PSMD1, FABP3, ANPEP, ALB, MYO1C, LRBA, RPL9, RBP4, OSTF1, ARL2, PPP2R1A, DPYS, MYG1, EIF5B, MYL12B, EIF3H, GDI2, PSAP, KIF1B, RACK1, TF, EPRS1, IDH2, PSAT1, PSMC1, CIAPIN1, HSP90AB1, CAPN1, FCSK, CNN3, NPC2, HARS1, MAPRE1, RPS21, NPEPPS, PSMA4, GGH, UTRN, GNAI2, LRP2, PSMD5, KYNU, UBL4A, ESD, THOP1, MYH9, PIGR, PPP5C, ARFGEF1, SNX2, YWHAZ, ANXA6, PKLR, NQO2, CHKB, CFL2, NAT1, MEP1A, AP3B1, AGA, SLC34A1, SAR1A, METAP1, PAICS, PRDX2, ASS1, UGP2, TPT1, NDRG1, BHMT, GYG1, PREP, AAMP, HRAS, UBE2L3, GNB2, IPO5, LTA4H, GSTM4, P4HB, GSR, BLVRA, ITGB1, DDT, RHOG, PCMT1, RAD23B, SOD3, EEF1D, YARS1, VPS28, ANXA13, NLN, PODXL, RO60, ASL, MPI, EIF2B1, CUL1, MAN2C1, GNAI1, PSMB5, ATP6V1B2, KRT19, HNRNPK, TGM2, DSTN, PIR, TUBB3, RAB18, ATP11A, SEPTIN7, ATP6V1B1, CASP7, VARS1, BLMH, AMBP, PSMA3, HSPA8, DDAH1, HSPA1B, FTCD, CAB39, PGM1, ALPL, FH, PSMC2, PABPC1, CCT5, COPS5, CDC37, ACO1, LDHB, LUM, GRB2, DNPEP, NME1-NME2, PLXDC2, NAP1L4, USP5, VWA5A, CRYL1, AFM, GM2A, AHSG, RPS8, PRDX5, PSMB6, ACTN4, HSPA2, PEBP1, PFKM, CLTC, ALDH1A1, GDI1, PPP2R1B, CNDP1, DNAJC13, GSTO1, COPS7A, NUDT2, PDXK, OTUB1, SEC23B, HSPA1A, ANKFY1, FGB, EIF4G1, WASHC5, MYH10, GPI, SULT1C2, SLK, RAB5C, GNMT, FAM151A, RBBP9, CCT8, PPIA, TUBA1C, XPNPEP2, GPT, AKR1A1, PTGES3, MPST, CUL3, ACP1, TUBB6, BST1, TUBB2A, AKR1C1, GCLC, RPS20, RNPEP, RAB11A, UROD, TLN1, NCKAP1, PSMD12, ATP6V1A, ATP6V1C1, EEA1, PSMB4, ACE, AP1G1, CHP1, ACTR1A, MERTK, NAMPT, SERPINA3, ADSS2, EIF2S3, UBA3, SDC4, PSMD6, HNRNPH1, TTR, NARS1, AHNAK, PGK1, PAFAH1B1, PRKCD, AKR1B1, SEMA4B, TALDO1, RAB5B, ALDOA, RSU1, NAPSA, PTGR1, SLC5A2, RPS6KA3, GNA11, FGA, NIF3L1, CAPG, EXOC4, C9, CDH16, NUDT5, PPME1, SERPINF1, PPM1A, CASP6, RPS3A, COPG1, FNTA, SLC2A5, ACMSD, RPL10, GALK1, ATP6V1F, TUBA4A, TPP2, CACYBP, TARS1, PSMB2, CHMP5, RAB23, ARL3, ABCE1, CA2, EIF3E, CAP1, MME, DMXL1, CRYZ, NQO1, NHERF1, CNDP2, PNP, ARPC2, PRDX6, PEPD, VAT1, EIF3B, DPP7, CFL1, DDAH2, RENBP, UMOD, CFB, NAGA, VIL1, LRP1, RPS4X, MSRA, MINDY3, RPS14, PPID, PRMT5, ATP6V1E1, STOM, PFN1, DNAJA1, STARD10, KHK, ANXA11, ITIH2, COMT, PSMD14, STAT1, KYAT1, SCRN2, SLC23A1, RAB21, PFKL, MAPK14, SEC24C, PTER, EGF, CORO7, TXNRD1, SAR1B, PLAA, EIF5, TCP1, SUGT1, PPIC, NSF, HSPA5, FKBP4, SORD, MVP, RGN, UBE2K, SRM, ZNF292, ATRN, EIF4A2, RBKS, STRAP, ALDOB, ANP32A, VPS35, IST1, ABCC4, SPR, ACY1, AP1M1, TXN, PSMD3, UBE2D2, IQGAP1, AKAP9, PSMA5, ATP6V1G1, GNPNAT1, ANXA5, APRT, GRN, CSRP2, ASPA, TBCB, PTPA, SHMT1, RABGGTA, PSMD4, USP15, DDX1, ALDH9A1, PITPNA, CBR1, KRT8, CAPNS1, PSMC5, GPD1L, DYNC1H1, PPP1CB, APPL1, ARCN1, ITPA, SARS1, IMPA2, ATP12A, UCHL1, CST3, IPO4, GRHPR, SULT2B1, CPNE3, MAP2K2, SLC1A1, TXNL1, GC, PABPC4, STX7, KPNB1, PROM1, UBE2G1, SLC5A1, MAPK3, AQP1, ATP6V0A4, CRP, NCKAP1L, TKT, SBDS, IDH1, DBNL, NAGK, OLA1, AGL, SELENBP1, IMPA1, APCS, TNPO2, ACOT2, ARPC1B, B2M, HPX, KRT2, GPD1, UAP1, EIF3A, STXBP2, VCP, UBXN1, COPB1, ACLY, ALDH7A1, CCT7, COASY, HAGH, ARSA, CDHR5, HPGD, CCS, ETF1, PMM2, DDB1, NANS, DAB2, NSFL1C, PSMC3, PFKP, PITPNB, GUK1, RPL23, SERPINB12, SPTAN1, HDAC6, SCIN, HPD, NUDT12, CAPN2, LANCL1, MAT2A, CUL4B, EEF1B2, MARS1, UBQLN2, PSMA7, ATP5F1B, LYPLA1, APOA4, MEMO1, LCMT1, PDCD6IP, GMFB, AGT, CDH1, GALM, USP14, EML2, ITIH3, METAP2, CORO1B, ATP6V0D1, CAPZA1, TNPO1, RPL13, HADH, CAPZB, FETUB, NCSTN, MYO6, NIT1, APOE, UFC1, NT5C2, GSTM3, UBA1, GGCT, HINT1, RPS18, GLO1, UGDH, MGAM, WDR1, FGG, SKP1, ATP6V0A1, CTH, SHPK, SEC24B, USP7, IDI1, AKR1C3, EEF2, PFAS, ITIH4, ADK, ATIC, CTSD, NME1, ENO1, TFRC, RAB5A, HAAO, PPM1B, YWHAE, SERPINA1, CUL2, GART, PAFAH1B2, CIAO2A, ANXA2, PSMB7, FBP1, MSN, CP, EIF3F, MTHFD1, CALB1, ROCK1, PSMB1, FLNB, PFDN1, PSMC4, HNRNPA2B1, DDX39B, AIMP1, GSTP1, SERPINB8, PKM, PSMD2, NAPA, HNRNPF, CCT3, F2, CLIC1, AKR7A2, AHCYL1, TPM4, PARVA, RPL15, CCT4, PCK1, PLS3, AP2A2, OGT, IDE, APEH, PARK7, RAB1A, CPQ, FARSB, PDXP, GNA13, PFDN2, EZR, RPL5, COPS2, BAX, AIMP2, RPS27A, PPP1CA, CRYAB, PAK2, MAPK1, TPI1, CAB39L, CYRIB

Column: pone.0066911.s002.xls-Table_E-Human_Ensembl_Gene_ID
Caption: expression in the kidney were considered to be potential human kidney proteins in urine (**Table S2**)  The total human kidney origin proteins in urine.(XLS)  Click here for additional data file
Genes (71): ADH1A, NUDT14, GSTA3, AKR1C4, FADD, GGPS1, XDH, EEF1E1, CSAD, NME3, PTS, MTHFS, ARHGAP26, RBM12, FBXO6, CTBP1, MACROD1, DNAJA4, EIF4G3, CDO1, DDX25, SLC6A18, PPAT, RPL19, AS3MT, PAFAH2, GSDME, FHL1, LRRC40, SPTBN4, TRNT1, DMXL2, DHFR, TPK1, SRR, SULT1B1, RPS6KA6, NANP, NAV2, NAE1, G3BP2, SYNE1, NAA15, HMBS, RABGGTB, RABEP1, UBR4, SDS, TPX2, PPP2CA, STAT4, WDR13, CLUH, CROT, FARSA, RPS6KA2, DGLUCY, CHUK, NAT2, OSGEP, AADAT, DAO, NBEA, EEFSEC, ADPRH, LDHC, PPP2R5D, RAD50, PHF3, ABCG2, ADRM1

Column: pone.0066911.s002.xls-Table_F-Human_Ensembl_Gene
Caption: expression in the kidney were considered to be potential human kidney proteins in urine (**Table S2**)  The total human kidney origin proteins in urine.(XLS)  Click here for additional data file
Genes (33): ANPEP, SLC5A1, PDZK1, ATP6V1C1, CALB1, ATP6V1B2, CDC42, SLC5A10, PSMD11, NME1-NME2, PLPBP, ARF3, PRDX1, XPNPEP2, SLC3A1, SLC1A1, ATP6V1E1, MME, RAB14, TALDO1, MGLL, ENPP3, HAO2, AKR1A1, ABCG2, SLC5A6, VCL, DPP4, EHD1, SLCO4C1, NME2, MEP1A, VIL1

Column: pone.0066911.s002.xls-Table_G-Human_Ensembl_Gene_ID
Caption: expression in the kidney were considered to be potential human kidney proteins in urine (**Table S2**)  The total human kidney origin proteins in urine.(XLS)  Click here for additional data file
Genes (75): PPID, PTS, LACTB2, ACOT1, SBDS, NIT1, PGPEP1, ACMSD, GSTT2, TXNRD1, TUBB3, HYI, PSMD1, PSMB7, GSTA1, MARS1, GNMT, METTL26, NHLRC2, METTL27, SULT1C2, ALDH8A1, GNPNAT1, FARSA, RAB11A, TUBB6, DHFR, SULT1B1, GSTT2B, GCLM, GFUS, GAMT, GSTM4, ASPA, CNDP1, XPNPEP1, PPM1B, THNSL2, KIF1B, NMRAL1, GSTA3, PPP2CA, KYNU, GCLC, ACOT2, MTPN, TPP2, RGN, AADAT, SAT2, CSAD, ADI1, HYKK, FAHD2B, THOP1, MAT2A, CTH, PAFAH2, GLOD5, APIP, ADSL, PMM2, PSMD8, NAT1, FAHD2A, TPK1, BLVRA, SDS, PGM3, KYAT1, AKR1E2, NAT2, CASP6, PSMD6, NUDT14
